Paper: PMC12635992
Gene lists read by software from the paper's tables and supplementary files (Rummagene). Names were converted to human gene symbols, whatever the organism studied; row order is not kept.

Column: Table1.xlsx-Sheet2_2-Unnamed_6
Genes (30): AUNIP CACYBP CCT3 CDCA5 CENPA CKS1B CRTC2 DAP3 ENTREP3 EXO1 GPATCH4 HDGF HNRNPA2B1 HNRNPD HNRNPM HNRNPU ILF2 ISG20L2 KIF2C METTL13 MRPL9 NEK2 PPM1G PRCC SMG5 SNAP47 SSRP1 UBE2Q1 UCK2 UTP25
